Source: Rummagene, which extracts columns of genes from supplementary tables. Genes are given as human symbols even where the study used another organism, and not in the table's order.

Genes (31): IGF1R, ATM, RNF43, EXD1, FLCN, JAK3, INPP4B, GNAQ, BAP1, SMAD4, MAP2K4, BRCA2, ARID1A, PDGFRB, BRD1, DDR2, AMER1, POLE, EPHA3, MTOR, LRP1B, FGFR3, ARID2, TP53, XRCC1, KMT2A, RB1, CCNE1, ERBB4, PRKAR1A, SDHB
Column: CAM4-12-8238.nxml--Patient
Caption: Targeted NGS of 1**3**  The gene variations landscape of the 13 GI‐NENs patientsDDR2ARID1BTP53STK118.26ETV4AURKBDLL3KDM6ABRCA1p.T995SCHD4DOT1L0.50.450.56

Genes (11): CHD4, ARID1B, BRCA1, DLL3, STK11, TP53, AURKB, KDM6A, DDR2, DOT1L, ETV4
Column: CAM4-12-8238.nxml--Variation_genes
Caption: Targeted NGS of 1**3**  The gene variations landscape of the 13 GI‐NENs patientsDDR2ARID1BTP53STK118.26ETV4AURKBDLL3KDM6ABRCA1p.T995SCHD4DOT1L0.50.450.56

Paper: PMC10134267
